Paper: PMC13707095
Source: Rummagene, which extracts columns of genes from supplementary tables. Genes are given as human symbols even where the study used another organism, and not in the table's order.

Column: v1.xml-Table_2-Gene
Genes (7): FANCL NTHL1 CHEK2 PALB2 BRCA2 BRCA1 CDKN2A
